Paper: PMC6123307
Source: Rummagene, which extracts columns of genes from supplementary tables. Genes are given as human symbols even where the study used another organism, and not in the table's order.

Column: v1.xml-Table_2-Effector
Genes (13): RALGDS, RIN1, RGS14, AFDN, RASSF5, RGL1, ARAF, BRAF, RASSF1, PIK3CG, PLCE1, RAF1, PIK3CA
